Source: Rummagene, which extracts columns of genes from supplementary tables. Genes are given as human symbols even where the study used another organism, and not in the table's order.

Genes (8): BCL2 BIRC2 CASP1 CASP2 CASP3 CASP9 FADD TRADD
Column: 40001_2024_Article_2093.nxml-Table_1-Characteristics; 40001_2024_2093_MOESM3_ESM.docx-0-Characteristics

Genes (9): COX17 LIPT1 MAP2K1 MAP2K2 MTF1 PDHB SCO1 SLC31A1 SOD1
Column: 40001_2024_Article_2093.nxml-Table_2-Characteristics; 40001_2024_2093_MOESM4_ESM.docx-0-Characteristics

Paper: PMC11470641
